Paper: PMC10087103
Source: Rummagene, which extracts columns of genes from supplementary tables. Genes are given as human symbols even where the study used another organism, and not in the table's order.

Column: LSA-2022-01680_TableS3.xlsx-cdrps_reg_in_res-CDRP_Gene_Name
Genes (104): BCLAF1 CALR DTX3L RHOA MLXIP LIMD1 WRN CCNC HMGA1 EPS15 MET CUL1 RECQL4 PRCC LMNA NFKBIE NAMPT ADAM10 ABI1 CDK12 SMAD3 FEN1 BAZ1A CDKN2A MYO5A MYH9 BCOR AKAP9 TFE3 ASXL2 RPN1 AKT3 CANT1 JUN HDAC1 CD74 APC EPHA3 ERRFI1 DEPDC5 SIRPA TFEB PML DKK3 ATP1A1 TAF15 MGA CHIC2 PWWP2A KRAS SS18 TFG SDC4 ERCC3 NOTCH2 FNTA CLIP1 AFF1 SMARCD1 ARHGAP5 PDE4DIP ARRDC1 PIK3R1 RAPGEF1 EZR FOXO1 ETNK1 FNTB MLX NPM1 RASA1 AFF4 SHTN1 NCOA2 PIK3CA RAC1 TP53 RASA2 BCL10 TET2 RICTOR PTPN14 DGCR8 GAS7 CDC73 B2M PIK3CB CHD2 RUNX1 TGFBR2 SUZ12 DCC NSD1 KMT2D MALT1 SH3GL1 IKBKB PCM1 ARAF PPFIBP1 ERBB3 FH EWSR1 SH2B3

Column: LSA-2022-01680_TableS4.xlsx-EV_proteome_MS1_areas-Gene_Name
Genes (1241): ACTN1 VPS26A TSFM PAFAH1B3 EIF1AY AP2A1 NCEH1 CSNK2A1 EMC2 ATL2 SND1 NIFK MYH10 CRYZ ARL2 IMMT VAT1 GTF2I FDFT1 DDX19B PAICS SERPINE1 EIF4G2 IQGAP1 MYH9 TSG101 LIPG ACSL3 BLVRA DDAH1 GLB1 CPOX BCAP29 RDX SPCS2 UQCRB TALDO1 DNAJA2 PDAP1 GNA11 ATP1A1 FLNA MOGS HSD17B12 DNAJC3 IL1RAP CNP GNA13 GDI2 GPI TCP1 PDS5B PRAF2 PALM2AKAP2 YARS1 TIMM50 SRRT NIBAN1 RALB DNAJC7 TNFAIP6 PIN1 HYOU1 PTPN11 TOP2B RAB9A HDLBP IDH3B ACOX1 GNE MRPL53 CSDE1 VDAC1 GFPT1 CDH2 HLA-DRB1 DYNC1H1 NCAPG NPTN PRDX3 KHSRP CRISPLD1 NT5E AAK1 PACSIN2 TXNL1 BCAT1 UBA6 LUC7L2 CLTB RPS11 MYO6 CPSF6 UQCRC2 EEF1D VBP1 NIBAN2 CXADR NDUFB11 AIMP1 ANXA11 NAP1L1 CCT5 POTEE HMGCS1 EPB41L2 TMED7 AHNAK LLGL1 NUDT5 TOR1AIP1 DEK PGK1 GANAB ARHGAP17 NCKAP1 ARHGEF2 RRBP1 MYH11 TFRC EIF4E SNX12 SMC2 PCOLCE MRPS5 GLUD1 PNN SACM1L NFKB2 GRB2 LETM1 DHCR7 RUVBL2 SPTBN1 CPNE3 PSME2 PICALM AK3 CLNS1A ETFA ACOT7 MAGT1 S100A8 SNX1 POLR2H ACTR3 MCM2 GGH PPA1 RAB18 SRSF2 PRDX5 DAP H1-10 CTTN EIF3C DNAJB11 MTDH PLXNB2 NAA15 FARSA HNRNPM PLD3 BCLAF1 H3-3B SF3A2 ATP13A1 HMGN1 MMUT GOLM1 EIF3M MAP2K2 NPM1 HADH HSPA4 SNX5 AARS1 ECH1 RPS21 EIF2A HSDL2 HK1 HM13 KPNA2 PGLS ARMC10 ARHGEF1 FAP MATR3 MEST TOR1A RPL4 SLIRP EIF3J CAP1 DARS1 UBE2V1 RPN1 AGRN NLN ALDOC CAV1 IFI16 PCMT1 NANS CD63 BTF3L4 PTRHD1 NSFL1C RPL8 NTSR1 CD44 COL12A1 CS GRSF1 GMPS PLOD1 COPB2 TOMM70 NDUFA10 NDUFB3 SRP72 PPIF CAPZB RAP1B ABCF1 DDX39A POLR2B SEC61B EMC8 KIF23 TBCB PTGES3 VARS1 YES1 CHORDC1 YWHAB MAP4K4 CD59 PDIA4 TOP1 SCARB2 CFL1 COL1A2 MCM7 CALR MUC7 LDHB SNRPD1 MSN FASTKD4 DCTN2 TARS1 PARP1 WARS1 RTN1 SRI PLOD2 PLIN3 FSCN1 PSAP EPB41L3 CLPTM1 ANGPTL4 EZR ABCF2 PELP1 REEP5 MAGED2 LAMA5 HNRNPF H2AC21 CFL2 MAP1A DHX30 EPHA2 DSP VCAN RPL18 RPS15 TRA2B OAT SLC25A3 ACAT1 PDLIM5 U2SURP LRRC59 TP53BP1 RRS1 OGT SNX2 TF COL4A2 YBX3 ECM1 KIF5B UBC NOP2 NARS1 SLC16A3 NDUFC2 CORO1B RECQL MSH6 TTYH3 ERP29 HSD17B10 PAFAH1B1 SOD3 PAK2 SET LGALS3 CKAP5 CALU NID2 ERLIN2 PFDN6 GLO1 ERP44 PSMD6 PPP1CA EIF3H MSH2 THBS1 ATP6V1C1 DCD GFM1 BSG SMAD3 ATP2B1 NME2 RARS1 DAP3 NUP37 DECR1 ANXA6 NASP RANGAP1 SLC1A5 TECR RPL37A ARPC1A TPM3 ATP6V1A TAGLN2 HARS1 ANPEP PRMT1 HLA-C RBBP4 PDHA1 LIN7C UBTF FKBP10 STAT1 EWSR1 SPRR3 PRDX4 SNRPN HNRNPUL2 VCL LARP1 HSPD1 AKR1B1 YKT6 RNH1 PARK7 UGP2 NSDHL TMED4 ISOC1 P4HB NUP133 TMOD2 PPP1R12A HSD17B4 ZYX ITGAV IDH1 ATP5IF1 CCT6A THBS2 PSMD9 OLFML2B TPM4 PDCD10 MGST3 IGFBP3 BZW2 PTGFRN RPL22 DCBLD2 RPS24 UQCRC1 SMC1A KARS1 ATP5PO SLC16A1 EIF6 RPS8 MCM4 SAP18 MRPS33 VDAC2 APRT G6PD ADD1 NCDN RCN1 ELMO2 EHD4 ADK CCT2 HSPA5 PNPT1 POLR2E MAPRE2 PBK CCAR2 COL6A2 FUCA2 NES PSMC1 RCN2 TOMM40 GLG1 CHD4 PEBP1 ALDH2 PRPSAP2 UCHL1 UGGT1 BZW1 TIMM44 S100A16 TMED10 COPG1 RALY GAP43 RAP1GDS1 STUB1 HPCAL1 ECPAS SACS CRIP2 MCM3 FGFBP3 PDHX EIF4A3 SURF4 RPA1 TKT DPYSL2 PGAM5 GRIPAP1 RBM14 MRPL48 NCSTN OGFR SF3B2 DNAAF5 ATL3 HSP90AB1 FUNDC2 GAR1 PPM1G HDGF ASPH TRAP1 RPL17 SHMT2 AIFM1 SNRNP70 MRPL12 RPL35 ATP6V1H TOP2A COPS2 TXNRD1 HEXB TUFM TCOF1 STIP1 NUP88 ATP6V0D1 NAA50 PRDX2 H2AX IGFBP2 TNC EIF2S1 CALD1 MYO9B FARSB TUBA4A NDUFS3 U2AF2 ERO1A ARPC2 PRPF4 FIBP NAPG SLC25A11 UBA1 SGTA TNPO1 PTMA FLNB RPS6 GOLGA7 RBM12 EFHD2 LMNA HNRNPA1 TRA2A WDR36 ITGB1 CNDP2 EMC1 GNS ANXA4 COL11A1 PFKM LRRC17 HNRNPH3 NME1 GSR APOO GSTP1 MFGE8 CCT4 PIGS HLA-A ERGIC1 MRPL3 DSTN PON2 HMGB3 RNPS1 MLEC CLIC1 ACTL6A LRRFIP1 ATP5PB RAB2A THY1 STOML2 ALDH3A2 PDCD6IP MACF1 ATOX1 DCPH1 CTNND1 ATAD3A PSMB5 SFXN3 ANP32B COPS8 CD82 SERPINH1 PRKDC HNRNPH1 PPA2 HP1BP3 PPFIBP1 PRDX1 DHFR ANXA5 LBR CAPNS1 ATG3 RPS27 TJP1 EIF2B1 ACACA RAB11A MYO5A BAZ1B RPL10 COX7A2 ELOVL1 CAT MACROH2A1 CTSD SCRN1 SERPINB3 MTHFD1L MYO1C P3H1 RPS3A UBE2C EIF2AK2 LRP8 CCT7 ACADVL AFG3L2 PFN2 ANTXR2 HINT1 H1-5 EIF3D VGF UBAP2L TBL2 LARS1 SRRM2 MPZL1 SCAMP2 TPT1 LOXL2 PSMD1 PDCD5 PLAU ATXN10 FTH1 HSPG2 PSMC3 HSP90AA1 KCTD12 GLRX3 CAPRIN1 NOP58 RSU1 IGF2BP2 RPL5 CLTA RAD23B PUF60 SLC39A7 EGFR GLOD4 H2AC12 GALNT2 SSR1 CMPK1 LPL ALCAM RALA SSR4 DLG1 NNT RANBP1 GOT2 RFTN1 POR GPS1 TBL1XR1 ITGB8 S100A11 RPL32 PPIB COPG2 ARFIP1 EIF4G1 HSPA13 EML4 GSN COX5A HLA-B PARP4 BAG6 SDCBP PREX1 GPX1 NDUFA5 NCAM1 PRDX6 CSNK1A1 HNRNPAB COL6A3 TRMT112 MDH1 MTHFD1 IVD SRPX RRP1B HNRNPDL NID1 ECHS1 RPSA PLAT TRIM28 SUCLG2 PRPS2 CD81 CACYBP GNB1 HMGA1 CORO1C ALB DIAPH1 PABPC1 ANP32A ATP6AP2 PDIA6 PCYOX1 LRPAP1 STAU1 MDH2 COX5B MMP14 PCNA PRKCSH EIF3I CAPG LONP1 CYB5R3 XRCC5 NHP2 PYGB NUP214 DDX21 IKBIP FDPS RFC4 NDUFV1 PSME1 SRSF6 GNAI3 CYB5B SRSF3 RPL11 PSIP1 DDX1 PCBP2 KDELR1 LAMC1 AHCY CLU FASN GNG12 CARM1 RAB6A HNRNPD PPIA FKBP4 IARS1 HPX CD151 RPN2 FTL FBN1 EIF2S2 ACLY CDCP1 SLC2A1 ELOB GCN1 MTCH2 ACTR1A LGALS3BP ALDH18A1 SMS WLS EEF1B2 BLMH CCN1 HNRNPA0 PSMA6 CD276 HSPA8 GNAS SPTAN1 LRPPRC SLC3A2 GSPT1 NUFIP2 AP3D1 PES1 POSTN AK1 FLNC UQCRQ CKAP4 MVP LYPLA1 SPARC SLIT2 RPL13 CHP1 ATP6V1B2 XRN2 EFTUD2 LOXL1 COL6A1 NSF NAP1L4 TAOK1 RPLP2 LDHA SYNCRIP DCTN3 TXNDC12 ATP1B1 IGF2BP3 AKAP12 TMEM43 TMPO HNRNPC MYBBP1A RAB5A ESYT2 CSPG4 ATP5F1A FKBP9 COL1A1 PSMA7 PTBP1 LOX SSBP1 FIP1L1 MRE11 RFC2 COL18A1 RRAS GPC4 TLN1 PPP2R2A ARPC5 ZMPSTE24 MCM6 MARCKS TXNDC5 CTPS1 EEF1E1 IMPDH2 COL15A1 COX6C TCAF1 HNRNPU ADAMTS1 SEC61A1 EIF3B AHSA1 MYO1B ATP5F1C USP39 LAMB1 TGOLN2 PLS3 NDUFB10 GPC1 CSE1L CYBRD1 IVL ATIC SELENBP1 COPA DIDO1 RPL14 SEC31A CIRBP COPZ1 PLXNA1 LMAN2 LTA4H UPF1 SLC4A7 ARCN1 CYFIP1 NIPSNAP2 MARCKSL1 LGALS1 MRPL30 ATP2A2 CANX SRSF10 PSD3 RPL15 FHL1 DKC1 PSMD8 SAE1 LIMA1 S100A9 COPS4 SCARB1 LRRC47 CAD RTN4 HSPA1A CD9 NUMA1 PGAM1 CDK5 NUCLEOLIN FLG TXN RACGAP1 PDS5A TGFBI HDHD5 RPL9 CHST14 CSNK2A2 HADHA P4HA1 NAMPT CKB MRC2 SH3BGRL3 H1-3 NQO1 NUDC THRAP3 NDRG1 PXDN PLOD3 DLST PRKAR2A ANXA1 ANXA2 SLC25A13 SEC24A IDH2 SRSF7 HSPH1 RPL7A STC1 PFN1 VIM CRNN HNRNPA2B1 ACP1 UBA5 LAP3 STX4 EMILIN2 CBX1 COL19A1 DYNC1LI1 HMGN2 ETFB RPL28 EDIL3 TCEA1 RPL6 COPS6 RO60 LUC7L3 RAB27B RAB8B TPR SAR1A B2M PSMA3 DNAJA1 HCCS EBP ARF4 KHDRBS1 SRP68 PHGDH CBR1 MAP1B ADRM1 HNRNPUL1 TBCA RPS2 NHERF1 TGM2 SEC22B OPA1 CD99 SBDS SUMO1 OTUB1 NUP93 HNRNPA3 SAFB DDOST H3-7 SNRPD3 ALDH7A1 ADH5 PGM1 FXR1 AP2S1 G3BP1 PRMT5 TRIM25 EIF3F HDGFL2 MAP4 PSMC5 ATP1B3 PABPC4 RPL7 DBI SPTLC1 MCM5 CCDC80 NOC2L TSN PRPF6 MRPL1 ILF3 PABPN1 SLIT1 TPMT DHX9 RPL3 MYG1 GART NOP56 MAGOHB LGALS7 WDR1 BMP1 ITGA3 LMNB1 MYL6 DYNC1LI2 NOMO3 NENF SUMO2 RBM39 PDIA3 NAPA GJA1 MAPK14 SNRPC EIF5A PSMA1 DDRGK1 RPL24 CARS1 SDHA XRCC6 CDC37 KIF4A AK2 ADSL BCAN AP2B1 TPBG OGDH FRYL TMEM126A EIF5B RAB34 CAPN5 SDF4 DLD CST3 RFC3 HADHB DNAJC5 HTRA1 CCT8 LASP1 DDX46 BGN RBM8A EIF2B4 PGRMC2 SCG2 TMX1 PGD ENPP1 COLGALT1 MMP2 ANP32E RPA3 GET3 DBT FLG2 PFDN1 MIX23 GAPDH NUP155 MESD PEX14 GSTO1 PLP2 ARL6IP5 RSL1D1 ME2 TMX3 MRPL4 TBC1D10B RPS5 SRP54 YIPF6 NRP1 COTL1 DDAH2 PSMD12 GOLIM4 PPP2R5D TRAPPC3 SUGT1 NACA LTF FBL RAB5C HK2 HCFC1 ACADM ATP2B4 ITGA4 DYNC1I2 PRPF31 IDH3A ENDOD1 EIF4A2 RPL18A UQCRFS1 GFPT2 YIPF4 PDLIM4 RPLP0 SCP2 CD109 ADAR AP2M1 ATP5PD TRMT10C ARPC1B PRPH DDX3X BTF3 DCN RPS14 DDX5 GBA1 RBMX DBN1 PSMD3 COX4I1 AGK APMAP TM9SF3 GLS SLC39A11 ENO1 RPL35A GGCT ETF1 ELMOD2 NDUFS2 STT3A GLIPR2 ATP5F1B COL5A1 PTPN12 SF3A3 USP14 SRPRB UCHL5 PRKAR1A USP10 HSPA9 HSPB1 DTYMK VASP FN1 SLC25A1 DPYSL3 EMD COL5A2 HNRNPK PTRH2 PDHB PTP4A2 ADAMTS3 SMC4 NUCKS1 CD47 LMNB2 TMEM109 EPRS1 FEN1 IGF2R ASNS ALDOA PLEC EIF3E C1QBP CTNNA1 CCT3 AP3B1 SSB GEMIN5 SLTM KLC1 POLR2J3 PFKP PSMB4 FH BCAP31 USO1 VAPA LMAN1 DDX24 CYCS IQGAP3 RTRAF BRAF DHCR24 XPNPEP1 PPP2CA ADPGK ENAH RMDN3 BUB3 PHB2 EIF4B SOD1 LSM7 LSM4 ILF2 UGDH COL3A1 MRPL43 RCC1 PKM TPI1 CLIP2 UBE2L3 RHOG HSP90B1 MCAM ITGA1 VAMP3 HACD3 EIF2B2 EEF1G EDC4 VPS4B SCAMP3 S100A6 CLTC WDR18 H2AZ2 EEF2 DBNL ELAVL1 DNAJB1 VAPB SRSF5
